Source: Rummagene, which extracts columns of genes from supplementary tables. Genes are given as human symbols even where the study used another organism, and not in the table's order.

Genes (324): KRR1, CCL3, LGALS1, MT1E, PDZD8, EMB, HNRNPA1, CASP4, MRPL22, GPR183, EIF3I, EIF4H, NOP53, BRWD1, TMED3, SNX9, ARPC5L, SFXN1, BTG3, MDH2, RELB, CCNL1, PHB2, MT-CO3, PER1, RPSA, H1-10, MT-CO2, CD82, MMADHC, PSMD7, GPSM3, PDE4B, MXD4, COTL1, HIF1A, CLDND1, SP3, RPL7, CUL3, DUSP1, ZFP36, RHOG, UBE2J1, CAPZB, NFKBIA, MTDH, ZNF326, NRBF2, IGBP1, GNAS, ATP5F1C, WHAMM, BNIP1, MKI67, EEF2, MCUB, SLC37A3, RGS1, IP6K2, PCIF1, HLA-DQB1, RTRAF, IER5, PRDX6, MPST, MYL6B, EIF1B, ZYX, SARAF, GADD45B, ACTB, HMGN2, MAPK1IP1L, DYNLT1, SAMSN1, MRPS15, BTF3, ATXN1, ELF1, TIPARP, RNF145, STAM, KRT10, GYPC, ANP32B, RSRC2, HMGA1, LTAP1, PDE4D, RALY, SLC25A3, SYF2, PSMB1, HLA-DRA, APOBEC3H, EIF3F, PPP6R2, BHLHE40, CDCA7, RPLP0, ZBTB1, TCAF2, EID1, RACK1, H2AZ1, SLC25A5, PTRHD1, MGAT4A, MRPL54, TOMM22, MRPL10, NR4A2, FLNB, LYAR, H1-4, COX4I1, ZFP36L2, HAUS3, ZNHIT3, GAPDH, GZMK, ARF1, COPS2, VPS37B, GET4, FHIP2A, CALM3, UQCRFS1, LIMD2, GDE1, PELI1, PPIF, CMC1, HINT1, SNRPC, UBE2D2, EIF1, RBBP6, AKIRIN2, ARHGDIB, SSH2, ETF1, IDH2, NFKBIZ, EIF3H, CORO1A, SQSTM1, DUSP2, STK17A, PCGF5, ALKBH7, PPA1, USP3, CD74, DNAJB1, CNOT1, H1-5, GTF2B, BNIP3L, CD44, FABP5, UBC, BCL3, EIF3G, POLR1D, NDUFB11, ACTG1, OXA1L, CACYBP, PTTG1, UFC1, HLA-DRB1, HMGB2, DUSP10, NFKB1, ELOVL5, SLC25A6, RUNX3, SYNJ2, RPL13A, PFDN4, CD27, HLA-DPA1, TERF2IP, TOMM20, PIK3R1, EIF3L, UBXN1, ISCA1, MPZL3, NAMPT, ODC1, CIRSR, DDIT4, ARID5A, FXR1, ATP5F1B, EIF5A, NUDT21, LDHB, EIF3D, HNRNPLL, UBALD2, KDM2A, CBLB, HNRNPL, PPP1CC, CCL5, ANAPC15, PRDM1, MAPKAPK2, RBM38, SNRPA, SF3B6, KBTBD2, NELFCD, MCM5, CD69, DUSP5, HEBP2, GMFG, PFKFB3, DUSP4, URM1, GATA3, PMAIP1, TSC22D3, RHOH, GALNT2, H2AJ, TNFRSF9, ATF7IP2, NPM1, BRI3, B3GNT2, HERPUD1, NAP1L1, MAP2K2, SIRPG, ATP5MC2, CD83, ATP5F1A, ATG2A, EIF3K, SMC3, SFPQ, RHBDD2, HLA-DRB5, CTSA, P4HB, H1-2, SPOCK2, OCIAD2, MACROH2A1, BIN1, TMEM238, UQCRB, TKT, H2AC25, TENT5C, YARS1, HDIP1, FAM177A1, FKBP11, LEPROTL1, TNFAIP3, DNPH1, CARHSP1, PCBD1, RIOK3, MT-ATP8, SCAND1, COX5A, TUBA1B, HNRNPH3, EPC1, RGS10, CTLA4, EAPP, ANXA2, CSRNP1, RSL24D1, RPL12, COG3, ZCRB1, PASK, TYMS, HLA-DMA, PIK3IP1, PPIA, CCDC59, HMGB1, BBLN, PABPC1, WTAP, SUB1, MFNG, RAD23B, ATP5MG, JUNB, HLA-DQA1, WHRN, NOP58, SLC25A25, CEMIP2, ATF4, BUD31, OSER1, STMN1, MPG, CNN2, RPL4, HIGD2A, NDUFB9, JMJD6, UBE2D3, YPEL5, NELL2, MZT2A, VIM, PIM3, NINJ1, CXCR4
Column: media-6.xlsx-SupplementaryTable5-Timepoint-S-gene

Genes (81): CDC45, GRK3, H3C8, ORC6, MDK, UBE2C, GEM, SNX9, PROSER2, MYL9, JAG1, POLQ, SHCBP1, AREG, DLGAP5, ETNK2, UBE2E2, EPB41L2, PLK1, ZNF704, COL1A1, CDC25A, NDN, HMGB3, SPRY1, OGDHL, CTNNAL1, RASGRP4, N4BP3, GTSE1, DUSP10, VDR, COCH, SPATA2, BCAT1, ELL2, BIRC5, POLE2, PBK, ORC1, CDC6, BEX1, SLC37A3, GINS2, ANLN, PLEKHH2, LRRC37B, CDCA2, CDCA5, PIM3, KCNB1, DMC1, SLC16A14, PKMYT1, WHRN, SKA3, HJURP, PMAIP1, DTL, CENPU, DUSP4, GALR2, MCM10, APOM, CD83, TRIB1, KIF15, MATR3, RNF103, HROB, HIVEP1, MND1, CENPV, SPC24, CXCL8, CCNB2, TLR2, H2BC17, PER1, GNG4, CDT1
Column: media-7.xlsx-SupplementaryTable6-Timepoint-S-gene

Genes (2166): VAV1, AMMECR1L, FAAP20, PSMD11, PPIL3, SRCAP, HM13, BAZ2A, FRAT1, RPS4X, CUL4A, IFNGR1, FCHO1, VPS51, POLD4, SRSF2, TMEM60, BOD1L1, SH2B1, H3-3B, RAD51D, MAP3K8, ADCY7, BBS4, SH2D3C, TMEM64, RACK1, CAPN1, TMCO4, ADA, KRR1, ECSIT, UPP1, SEC23B, PIP5K1A, METRNL, IL2RB, NCF1, ZNF331, FNDC3A, SLC12A7, BRI3, DPM1, N4BP1, TECPR1, FOXN2, PRKAR2A, EIF1, AP1G1, TRMT44, AGPAT1, TFEB, RCC2, CTSB, UBASH3B, PJA1, OXNAD1, LMBRD1, ZGPAT, MYG1, WDR7, MYO1E, EIF2B2, AKAP13, PUF60, STIM1, RAB5C, LCOR, VMP1, CTCF, CBX4, RAB14, ELK3, EP300, RPL10, GABARAP, EMP3, TDRD3, GDAP2, INPP5D, ERCC1, GOLGA5, PRR5, LRRC59, LAG3, TMEM101, SBF1, UBA52, SART3, KLHL24, ARHGAP25, NFIL3, TXNDC15, NFATC3, H2AC6, RBMS1, FOXJ2, SRSF5, BCL2A1, RPL29, STRAP, PGGT1B, GNL2, MYO9B, ABCA7, ARHGAP35, GNPAT, GSKIP, PFDN5, ZFPL1, AKIRIN1, GORASP2, OARD1, GADD45B, PSMD6, VPS25, TMEM134, BAG6, SDHAF2, MFN1, ETV3, NOP58, CAPRIN1, CTDNEP1, ZNF557, TMUB2, HOXB2, GIT2, PSMG4, FAU, DUSP28, CORO1C, FBXO33, RELB, PICALM, ISY1, RHOG, TTC14, L3MBTL3, ARPC1B, VCPIP1, PTPN7, DPP8, COPA, TMEM138, CAPG, CD38, ATG101, GPR68, PET100, USP46, GYPC, GAK, FUZ, DDX60, AURKAIP1, WDR5, CDK11B, MAF, SLU7, ARL5B, B4GALT1, PLEKHG3, NUDT21, TGIF1, RAP1B, DCAF16, ACTG1, ZER1, PSMB9, GOLGA3, LYRM7, NDOR1, FAM107B, ITGB2, PSMC2, OFD1, ETS1, SLX9, PRDM2, CYB561D2, PPP1R15A, CENPQ, PRKAB2, RALGDS, DNMT1, ELK4, RFX1, IL12RB1, TAP1, XPO4, CYSTM1, DLST, ZNF593, TRAT1, BCAS2, DOCK10, MRPL27, CCDC59, POU2F2, TSPAN2, COG3, NFKBIA, PCGF5, HERPUD2, TNKS, TUBA1B, CCND3, C16orf54, PDE4D, BROX, HSP90B1, MRPL10, BCL9L, HELZ, RFTN1, TMEM204, FZR1, TRAF3IP2, EIF2AK2, ITM2C, SLC44A2, NSMCE3, TEN1, STAT6, TRAPPC2B, ING2, MAGOH, SMIM15, UTRN, TRMT10C, THAP11, UBE2F, TRAPPC8, HAPSTR1, JOSD2, MYO1G, EEF1A1, DUSP4, PSTPIP1, WDR83OS, EXOC4, SCYL2, TMEM87A, RPS27L, INO80E, ZDHHC6, JMJD8, CSTF2, PAAF1, SDE2, PDCD10, RPL41, CDC50A, APOL6, CPNE2, CSGALNACT2, RPL28, ORC4, MXRA7, UBE2D2, UBE2L6, EIF1AD, PTRH2, SIN3A, NAA35, DOCK9, RNASEH1, ZNF234, NFKBIB, GBF1, VTA1, RPS6KA3, PYM1, PTBP2, BUD31, PSEN1, DEGS1, ING4, TRAPPC13, ZBED4, HSBP1, SUPT4H1, WDR83, DCP2, XRCC4, MLF2, MYL12A, WDR1, GNL3L, ADISSP, ACTN4, PURB, TYW1, ISG20L2, RASSF1, LYPLA2, NHERF1, CD47, EIF3L, MUL1, CAB39, BTF3, ACTR6, DDX1, EIF4E, TNPO3, MED7, FIBP, N4BP2L1, MRPL54, TPP2, RPL9, PDS5A, STK16, SEC61G, SIK3, PTPN4, MED15, VTI1A, ABCF3, ARPC5L, UBE2J2, SSBP4, RAB7A, RABL6, IKBKG, AKAP8, ZC3H12D, EXOSC3, SBDS, SCAMP2, RAB35, PPP1R16B, BAZ1A, ANKRD13A, COA6, CLINT1, RPS3A, RBM39, SIAH2, NAGK, CCDC9, RHEB, NFKB1, CREBZF, ACTR3, TVP23B, AKNA, TMEM161B, RPL24, UBTF, LLGL1, ARL4C, YARS1, U2SURP, WIPF1, PRPF6, TBC1D22B, MYL6B, MBD5, RNF113A, ANKRD13D, NFATC2, RAC2, ADARB1, PGAP2, RPS5, NUMA1, PTPN2, KAT6A, AVL9, TRAPPC6B, LEPROTL1, NIFK, CXCR3, CHIC2, TXN2, GTPBP4, SFI1, WASF2, COMMD9, NAA10, RALA, AHR, ERP29, USPL1, MTX2, PHLDB2, USP8, UBE2M, VMA21, GPSM3, TMEM242, LSP1, ERCC5, ATP2A3, TES, CD74, RPL17, CFL1, BECN1, SLC25A33, ARF6, RAE1, GALT, PCBP1, DBR1, PMAIP1, POLDIP3, ZSCAN29, DHX8, MAPDA, PARP4, IFT22, MAP4K2, ACBD3, EIF2B1, PAIP2, TNFRSF14, PMPCB, ZNF598, AP2M1, ANXA6, XKR6, PARP10, SUGT1, GNL1, ATAD2, ZNF518A, GAPDH, INPP4A, DUSP1, PDLIM2, GNB2, SUMO1, RNF19A, SDHB, EMC7, CCNI, PLSCR1, KIAA0040, MLLT11, SLC25A46, DNAJB14, CD82, MARK3, UBALD1, ZMYND8, PRKRIP1, LIMA1, SIRT6, NOL8, KLHL2, PABPC4, CNOT3, OST4, TMUB1, UNC119, KCNK6, CASP8, RALB, PDZD11, WDR26, SNAP23, RNF6, DVL3, CSK, ARFIP1, CIB1, NFE2L2, KCNAB2, TMEM156, CAST, SMARCC1, ASB2, G3BP2, SDF2, ZNF710, RPS19BP1, NDUFB7, SLC6A6, KIF14, SIL1, VPS45, PCM1, ITGB1BP1, RRP12, ELMO1, IKZF1, EIF1B, TAF7, NUP214, PDK2, TCP1, ACAP1, MAPKAPK2, EXOC1, SSBP3, NFYB, CDC27, UBE2Q1, ADAP1, TSG101, FNDC3B, USP19, TXNRD1, SSR2, RPF2, EPN1, ARNT, PSMF1, TGOLN2, PPP1R11, MRTFA, NEK7, KMT2A, SYNE1, INPP5A, ADAM15, TADA3, MCRIP1, IFRD1, EAPP, ELOF1, SECISBP2, POLR3D, PRMT6, CTDSP2, NUBP1, KLHL18, ZBTB1, YWHAB, RSL1D1, FMNL1, PLEKHM1, FBXO5, DOK2, BZW1, STX10, CNOT1, ZC3H11A, EIF3K, USE1, ZNF580, HMG20A, SMG6, YIPF3, TNRC6A, ANXA4, WNK1, PDPK1, ELAVL1, MTRF1L, ANKRD11, CTNNBL1, HDAC10, SEC14L1, GABARAPL1, ZHX1, M6PR, SATB1, SLC38A10, ERLEC1, ZNRD2, NR3C1, JAK3, MAD2L1BP, BIRC2, ST8SIA4, CWC25, PPIG, MZT2A, DUSP5, MTIF2, SCYL3, MED10, RUNX1, DUSP10, METTL21A, RPL23, NDUFA1, AGK, RLF, SHC1, SAP30BP, TSPO, TMBIM1, HERPUD1, MAU2, NR4A3, NOC2L, MAGED2, CYBA, DOCK2, CHCHD5, URM1, FAM120A, MORN2, GOLGA8B, LCP1, RP9, HDAC7, TASOR2, DGUOK, SERTAD2, TBCA, SELPLG, GNPTG, NCOA2, RPL38, SLC43A3, TNRC18, DDIT3, UBQLN1, SENP1, ARPC2, FNIP1, MBD1, FAM32A, KDM6B, APEH, VPS13B, MPC2, ZFP36L1, CD81, SAP30L, EIF3H, SMNDC1, PAFAH1B1, XIAP, MAP3K7, ATP6V0C, MBNL2, RIPK2, CD53, EXOC5, ARHGAP15, GTF2H3, LDHA, COX10, ZCCHC2, RIOK1, DDA1, SLC38A1, ZNF778, CEP63, TRAPPC1, NCOA3, BBIP1, DENR, SPNS1, ZFAND5, ASXL1, METTL5, NDEL1, ARRB2, NKG7, MFF, SNX3, TNFRSF1B, VASP, RBM19, SERTAD1, RNF220, ST3GAL4, KIAA0319L, NRIP1, UVRAG, BNIP3L, CHN2, DNAJC1, CCNL2, TSC22D1, SMIM20, ABHD2, TTC39C, KAT7, FDXR, DDOST, TFIP11, UBE2D3, CIZ1, PATZ1, PPID, DMTF1, EHBP1L1, CYTH1, SASH3, TTC17, CCNDBP1, BCL2L1, SCNM1, TIGAR, AKAP10, ANXA1, CD2, SFSWAP, YPEL2, LCP2, ATG16L1, UBLCP1, YPEL5, PACSIN1, XRN2, NECAP2, CCDC102A, ELF2, DYRK2, RPS16, ADIPOR1, TMA7, LTAP1, TSC22D2, PBXIP1, USP36, ATP2C1, MYL12B, SLC75A1, ABI3, SNU13, PARVG, RBM38, TIPARP, NTMT1, UBE2N, UBE4A, CLMB, CFLAR, B3GAT3, DCAF8, CSTF1, TAF11, ZBTB20, CCAR2, GTF2F1, RPL26L1, PUM3, COX5B, CCDC174, ARHGAP30, CDK9, UBC, RBIS, TNKS2, DIDO1, CIAO2B, DOK1, CRKL, MGST3, ADAM17, TRNT1, FAM177A1, ISG15, NOP10, AK3, OTUD7B, PHB2, IGF2R, SHARPIN, CCDC159, CUL4B, RINL, ACAD11, TLE5, GGT1, AMD1, TNFRSF1A, SUPT5H, PARD6B, EAF1, ANAPC4, SUPT7L, INF2, SBNO2, EIF5A2, FBXO22, TXNDC17, UTP3, LTO1, LLGL2, TM9SF1, COX8A, MACIR, CCL5, ISCA1, CYB561A3, TBX21, FAM120B, JAML, CLN5, GALK2, BCL11B, TWF1, PTPN12, NCOA7, APBB1, EIF2S2, PCOLCE, LIPC, SRGAP2, ISG20, PRKCQ, GAR1, CDC34, ASAP1, AHDC1, ARRB1, ISCU, FBXO38, EVL, GRK6, TMEM33, ZMIZ1, IFFO2, CD79B, MED18, PAFAH1B2, ITGB1, CD2BP2, PIDD1, RB1CC1, C19orf25, ZRANB2, RESF1, RPL26, EIF4E2, SPG7, THAP2, MRPL38, MRPS14, KLF10, APTX, PPIA, GNG2, BPTF, ZAP70, SUSD1, CCNK, GPR137, GTF3A, SON, PDGFRB, PRF1, PSMD7, BCL3, TCEAL8, KLF12, HERC3, INTS3, TPP1, SH3BGRL3, NDUFS2, BRF1, PEX16, SUN2, DTX3L, SETDB1, UXS1, STIM2, TAPBP, SREBF2, HNRNPU, TM9SF2, FOSL2, AMDHD2, DDX47, TRIM44, MEF2D, TMEM41B, NCKAP1L, ZNF761, TMEM218, ARID2, SLC66A2, ETV6, ZNF22, COQ4, SUPT3H, NBR1, UBE2H, RNF168, ARRDC3, CHD2, TBPL1, KLF16, EML3, MICALL1, P4HTM, IMP3, EEF2K, USP7, RBCK1, HLA-DRA, ARIH1, RBM22, DHPS, TRABD, RPL23A, AREL1, PRELID1, KLHL12, ZFYVE28, ARAP1, ULK3, GCNT2, HIPK1, KLRB1, CPT1A, CDC37L1, CREB3, MRPS22, RNF213, S1PR4, SLA2, SSR3, ENTPD6, TMEM71, S1PR5, NUMB, ARHGAP4, CREB1, ZFAND2A, RILPL2, PFN1, TRPV2, NFAT5, CREBRF, PYROXD1, TAF10, ADGRG1, TUBA1C, ATXN7L3, FANCM, GTF3C2, PSMD13, PHF5A, LITAF, SYNCRIP, ARHGAP9, HOXB4, PCYT1A, PPP6R1, RAB11B, POLR3C, VDAC3, DNMT3A, RSL24D1, NINJ1, RUNX3, UBA6, HNRNPD, ARPC3, EIF2A, WARS1, GLS, LYRM1, STAT5B, IRF4, TOPBP1, MIEN1, SCAF11, CDK7, PIGT, CD300A, ZNF496, NTPCR, CD247, CORO1A, SYTL2, AFTPH, ZNF77, WDR3, PLEKHO1, TCOF1, TRMU, TAGLN2, OGT, RPLP2, ZNF18, IGBP1, RPL31, NDUFB3, AOAH, PSMB1, UBAC2, CYB5R4, SNRPB, CD164, PHC1, ST6GAL1, SMAP1, LMAN2, DNAJA1, LEMD3, DOP1B, F2R, WAPL, ASNSD1, CFAP20, PIK3C3, NFKB2, RPS27A, KIAA0232, ZNF512, UBAC1, TRIM8, KANSL1, HUWE1, TCF7, FKBP2, SAMHD1, NAA60, NCF4, SH3BP1, RRS1, HPCAL1, SLC12A6, GOLGB1, VPS52, TMED10, SLC25A11, SLC2A6, HMBS, RAB43, TMEM9B, DDX55, SLC35B2, LAMTOR1, PTPRC, MINK1, EIF3M, MLLT6, RPS12, ROCK1, C8orf82, POLR2M, RXRA, SLC39A8, RPS7, PPP4C, TOPORS, IL23A, GFOD1, TFG, TBC1D1, SF3B6, HNRNPF, ZFC3H1, RHOF, ATF2, KIFC1, CLASRP, DDT, PDCD1, MRPL47, TAX1BP1, MIA3, EVI2B, GEMIN5, EIF4G1, EIF3A, C1orf21, U2AF1, ARL8A, USP9X, MED6, ZNF75D, SFXN1, CNOT2, MANF, PPM1B, DENND1B, APPL2, BIN1, G2E3, ZNF101, GTF2H1, AP2S1, RNF14, SIPA1, ZDHHC24, NRGN, RPS28, TAOK3, TUBGCP6, ARID4B, TLN1, CCNL1, GLI4, MTG2, NAGPA, MAPKAPK3, RABEP2, COMMD6, STK4, PPP2R5E, FYRD1, PNRC1, RIC8A, GOLPH3, TANK, MAP1LC3A, LYST, MYLIP, ADAR, DNM2, FURIN, PTAR1, ARID5A, POGZ, ZMYND11, NRAS, RNF214, ENTPD4, SEC23IP, MTIF3, ZBTB7A, PNN, CHMP1A, SART1, STAMBPL1, MBD2, RGS3, C12orf75, PAK1IP1, ZNF808, ITPK1, MTPN, SLC35E1, C1orf162, ATP8B2, UCKL1, ZKSCAN1, ATP6V0D1, GDE1, LENG8, ZBTB25, DUSP6, NAPEPLD, NR4A2, RNPEPL1, SPG21, UFC1, UTP11, WSB2, CSNK1A1, BBC3, ZMAT3, EPSTI1, TPT1, KIF20B, JAKMIP1, SRSF6, VPS16, NAA20, ARFIP2, UBR7, DESI2, PIF1, KIF9, TMEM167A, SSH2, TPM3, DHRS3, CAMK2G, CGGBP1, PXN, RIC1, SIGIRR, KCNN4, BLZF1, FXYD5, ZNF335, BRD3, ASB3, ZPR1, ODC1, UMAD1, GLRX, PAG1, CSNK1D, IKBKE, PPHLN1, PEF1, GPBP1, LUZP1, MED28, RFXANK, ROMO1, TRAPPC3, TTC1, SLC7A1, LAPTM5, AKT2, FLI1, NXT2, SPICE1, DNAJA3, FOS, COX17, TRIM41, SF3B2, RREB1, IQGAP1, SNX1, RASSF5, ELF1, PRDM1, GPRIN3, SP110, SLC25A17, ADORA2A, PRKRA, RPL13, CCDC69, RAB37, TBKBP1, AHSA1, HLA-E, ARF1, GALNT7, NSUN5, ZMPSTE24, TCAF2, PDCD6, GGA1, POLR3H, TCHP, DMTN, HNRNPC, B2M, C9orf85, TINF2, PCNX3, DYNLRB1, BTG2, WDR24, ZGRF1, GSPT1, UBA5, CLK3, LZTR1, TMEM63A, BACC1, SLC39A10, ATP13A1, PLCD1, OSER1, PGAP3, BAK1, AKIRIN2, PSD4, GRAP2, ADPGK, SFMBT2, KIF21B, NAMPT, PREPL, BRAP, STAT1, CD63, UQCRQ, KDM5C, SKIL, ANXA11, MGAT4A, ZNF276, CDKN2AIP, RNF7, MID1IP1, RARS1, MYNN, NBN, NSA2, POLR1D, PFKP, SAT1, RASA3, FSAF1, OCIAD1, RNFT1, AREG, RAB11FIP2, TSTD1, UBA7, ATF4, DRC8, ZNF644, GATAD2B, ZNF622, BLOC1S6, RMDN1, IRAK4, FBXO25, BET1L, RGS14, RAPGEF6, SENP7, PPP6R2, WRNIP1, MVP, DAZAP2, DENND1C, KARS1, SPRING1, RNF40, ARID5B, SYTL3, ECE1, RNASEH2B, PASK, MAML1, RAP2C, TOP1, MYADM, FBXO32, REL, DDX50, PDXK, APBA3, TUFM, PIKFYVE, RPS18, XCL1, CBLL1, GNB1L, RLIM, DNAJB9, PNISR, KLHL42, NEU1, ZFAND6, DNAJB6, TBC1D22A, ZFPM1, SPTY2D1, LGALS3, FGD3, EVA1B, TMEM128, SSBP1, KDM4C, RO60, TMEM147, TMED8, MORC3, IDH3B, EML2, UBE2B, TNIP3, CAPN15, RASAL2, JUNB, DLGAP4, FOXO1, PCBP2, DNAJB1, ZBED11, BCL10, RAB3GAP1, NKRF, SPSB3, TBC1D25, OSTF1, PSMD14, B3GALT4, MRPL3, ZKSCAN5, BTAF1, GNAI2, IRF5, GPAA1, RHBDF2, WRAP53, AMFR, KCTD17, PGPEP1, CDIPT, DMWD, NDUFS3, PRPF38A, ZFY, HNRNPLL, MRPL53, BORCS5, PIH1D1, RNASEK, PPP1R21, CD83, AUTS2, CALM1, TNIP1, LEPROT, LAT, P4HB, ATXN2, TNRC6B, DYRK1B, UNC13D, PRKAG2, ITGA5, CSRP1, MIER1, TSC22D3, ODF2L, WDR48, RAB5A, APEX2, GTF2F2, CCL3, METRN, RRBP1, PPP6C, C18orf21, CAPZA1, TGFB1, UHMK1, ARHGDIA, PARP3, SLC35H1, PABIR3, GFI1, U2AF2, C14orf119, BHLHE40, MANBAL, INO80, SF3A1, RPL34, CAPN10, FAM53B, EML4, MYCBP, TNFAIP8, DPP3, SETD5, RPS25, JAK2, ZNF655, IMPACT, PARN, INTS1, SLC30A7, RAB5B, LASP1, RRAGC, CORO1B, NOL12, PMPCA, RCAN3, MPG, FIS1, VEZF1, SERINC5, AGAP2, DNAJC10, SPPL3, INPP5K, ERP44, PSMC1, PIK3CA, SLC4A1AP, DALRD3, MIDN, STT3B, PARP9, SLC39A13, CNDP2, GNAS, MAD1L1, PDLIM5, FMR1, LSG1, SYNRG, TOMM70, RPL37A, CSNK1G2, TRMT6, PSAP, MBP, COX6B1, SH3KBP1, LSM1, TSC22D4, SPN, PLA2G6, INPP5B, LATS1, TMEM127, STK24, PPIF, G6PD, ADGRE5, PIGA, CCDC137, ARHGEF7, PRKACB, DGKZ, ERBIN, SLAIN1, PLAGL1, TTC7A, KDM5B, JAK1, ZNF468, ARHGEF3, ZNF143, ATP6V1D, BRF2, ACTR2, COQ10B, CST7, FAM120AOS, TMEM208, RPL27, SRP14, RBPJ, AZI2, SAMD8, TMEM59, ZSCAN32, COPG2, RFK, PTK2B, CXCR4, MRPL28, TMEM109, RPS13, FBXO3, C3orf38, MFNG, ZNHIT1, CLPTM1L, CAP1, FAM91A1, HNRNPH3, IMPDH1, IRF1, MRPL43, GABPA, RARG, HINT1, SFPQ, DUSP11, RGS10, TPRG1L, ZBTB4, B3GNT2, ID2, ADD3, WWP2, RPL8, TNFAIP1, ZNF83, RBM34, FRYL, XRN1, PIK3R5, PCSK7, SLC29A1, AXIN1, JUN, SLF1, MBNL1, PIGB, ST3GAL1, AGO4, PCID2, ARHGEF1, FUCA1, MAX, RABGAP1L, CDK17, COG4, ZNF410, EIF3D, SUPT16H, PI4K2A, LSM8, BTG1, RAB8B, MRPS16, HIF1AN, TOM1, AAGAB, AP1B1, AP1M1, INTS9, VPS4B, OGFOD3, SFT2D1, EIF6, PLEKHF1, SLC49A4, RBBP6, RARA, TRAF1, IL16, PREX1, GHDC, LPGAT1, ANKHD1, TGFBR1, ATP6V0E1, TPRKB, NGDN, GTPBP10, ING3, TMEM222, MDM4, PDE4DIP, NUDT8, RBM5, SLC16A3, BRMS1, SOCS3, YRDC, NFKBIE, LRRC61, KMT5B, INPP5F, DCAF6, RAP2B, ITSN2, CDIP1, SUCO, SMAD3, ICAM1, ABHD17A, TSPAN14, GPS1, ATXN10, MOSPD3, DYNC1I2, FOXN3, COX14, OSGEPL1, KMT2C, KDM1B, TMC6, CWC15, STX5, CANX, ENDOV, TRIP12, RPL30, ELF4, LARP7, CHMP2B, MFSD11, ZBTB5, SEC31A, IVNS1ABP, AEBP2, RPSA, RBL2, NARS2, DCP1A, PDE4B, SCAMP3, SLFN12L, PEX2, NDUFA5, STARD3, SQSTM1, PCF11, SMPD3, WTAP, STK38, UCP2, RPL27A, NXF1, CLTC, TMEM184C, CIRSR, RIOK3, DDX5, XAF1, PLCB2, NFS1, WDFY1, GTF2B, GRK2, MOB4, MED30, TNFSF10, KLF2, PIBF1, BCKDHA, HEXIM1, AAK1, ITPA, GET3, KDM2A, LRRFIP2, PELI1, C1orf122, MED25, LPCAT4, LPAR2, MOCS3, WDR35, PABPN1, TIMM23, BCL6, ZFYVE16, CACYBP, IL7R, YME1L1, SLC25A36, DDX42, DDHD1, HDDC2, USP16, CUL9, INTS4, IRF2BPL, MTERF1, SHQ1, CREM, DOCK11, FLNA, PIM3, ARL2BP, SMAD2, EDC4, RER1, RPS6KA1, SS18, SUPT6H, ATM, SPATS2L, CTNNA1, SYNJ2, COQ6, JUND, CHST10, ESCO1, THEMIS, CMTR2, GABPB2, NDUFB5, VEGFB, PFDN6, RPL19, MBTPS1, ETAA1, UBAP2, HNRNPUL1, MRPL33, LRRFIP1, SEC24C, PRSS23, COMMD5, DNAJB2, EXOC2, YTHDF1, LST1, MPV17, DEDD2, RASGRP2, LTA, APOBR, ARHGAP27, JMJD1C, MOAP1, KICS2, ALKBH3, SERINC1, CCDC107, SYAP1, MLEC, RASAL3, TMC8, AGPAT2, SAMD9L, UQCRC2, ARRDC2, MRPL22, RPL37, RPL18A, TANGO2, LNPEP, REST, USF1, RPS14, SNRNP200, ZHX2, TP53I13, RAB2A, LIMD2, GATA3, CCDC88B, IL27RA, ARID4A, TMEM243, NELFE, CCM2, PAN3, ASCC1, ACTB, CPSF7, DNAJC7, VPS53, CNPPD1, GABARAPL2, TRA2B, CDV3, PRKACA, AHNAK, CSNK1G3, CLK1, BFAR, ERN1, ARHGDIB, TRMT112, OGDH, POLR2J3, TGFBRAP1, POLR2C, TRAPPC6A, FHIP2A, PARP14, OASL, RAB1A, SMCHD1, SCAF4, ZNF197, DCAF7, LCLAT1, CRIPT, TMEM256, GSDMD, JMY, SYMPK, CEP85L, GOLGA7, BRWD3, CSRNP1, C9orf78, TCAF1, RMDN3, PTPRE, NUP155, GATB, STX11, TOMM20, DMAP1, DNAJA2, GLRX3, PRRC2C, PPP2R2D, STUB1, LAMTOR3, NCOR2, TMEM129, KDM5A, LRRC37B, ITGB7, SPTLC2, IER2, ZFAND3, LDB1, FAM217B, OAS2, AGTRAP, RNMT, FRAT2, PSMA6, HNRNPA0, GTF2H2, RNF166, GATAD1, SLC30A9, KLF13, RGS19, DUSP2, SH3GLB2, LRP10, PRSS36, SEC13, GTF3C1, ERI3, EIF2AK3, ZNF263, DBNL, ATP23, LRIG2, FRMD4B, TPST2, EFHD2, TIPE2, TIMMDC1, PRKAG1, FAM168A, PRKCSH, GRK5, PATL1, TMEM230, IDI1, NCSTN, PSMB7, SRRM2, CHID1, TRAF3IP3, DPH3, GBA1, TM9SF3, CTDSPL2, HLA-A, PRR5L, RPF1, CDK13, KCTD10, PSMG3, ZC3H13, RNF167, CCND2, SEC24A, ZCCHC9, HMGXB3, USB1, RPS19, LRCH1, GSK3B, NEK9, DTX3, KRAS, HS3ST3B1, H2AC25, MPZL3, TXNDC5, RFX7, FAM117A, GTF2A2, E2F4, OCIAD2, SIRT7, MIEF1, ZFP36, XCL2, PEX6, NOSIP, C6orf89, ARB2A, ZDHHC5, CD9, MXD4, YIPF1, KPNA4, GSE1, PNPLA8, S100A11, RPS27, CDC42EP3, ALG6, NPRL2, ZEB1, FASTKD5, YKT6, NIPBL, ZEB2, NINJ2, MPHOSPH8, RCHY1, YIPF2, MTMR2, TPGS1, BCAP31, ZNF217, TEX264, PCED1B, CLP1, DDX49, KCMF1, CYFIP2, KBTBD2, NAP1L4, AAR2, MTHFR, GGNBP2, SEC22B, OXLD1, ADRM1, CAMK4, ARHGEF2, SMARCA2, ITFG1, STAG2, YTHDF3, SRD5A1, GAPVD1, FYN, HIVEP3, PHF20, ACYP2, DNAJC5, CDC42SE2, PLOD3, HLA-DQA1, PHF12, ATR, MTERF4, MRPL16, UBA2, SMU1, NIP7, TRAF5, EIF5A, GNAI3, WDR45, SMS, PTPRJ, SPATA2, TCIRG1, RPS6, MAGED1, DYRK1A, TRAPPC10, FBXW2, PHTF1, NUDT5, KMT2E, PHAX, TSSC4, FERMT3, STAT2, ZNF394, LRRC8A, UBE2O, EDEM2, ZNF765, SEC11A, KIAA2013, ATF7IP, LEF1, ABCB7, AHCYL2, DNTTIP2, MDM2, PKN1, SMDT1, C1GALT1, OTUB1, RORA, APMAP, PTPN1, WDR37, GMPR2, EPC1, TAF2, SRGN, CLASP1, TMEM219, SYF2, TBC1D10C, UBE2E1, LTB, SDCBP, RNF44, CYP4F22, ANTKMT, DIS3, NACA, ZNF184, ORC2, LYRM9, TM2D1, RPL6, ELL2, CTR9, PGS1, NR1H2, BIRC3, TCTN3, RNF4, ABI1, TFRC, USP34, ABHD17C, MGAT5, MAP7D1, SPTLC1, LARP4B, ZBTB11, PIK3R1, FGFR1OP2, C12orf57, CTSW, FBXW11, CCDC88C, CHORDC1, VANGL1, POLR2H, HARS1, MORC2, TNFAIP3, USP3, MTF1, OTUD5, NOP2, TGFBR3, FGR, CUL3, RPL32, RABEPK, VMA12, CHST11, USP33, NUP54, MBD6, MAPRE2, MLLT10, METTL2A, UQCRH, RAB27A, PSMB4, GRAMD1B, RCSD1, TOMM7, PCIF1, TRAPPC4, SDAD1, ADAT1, CALU, DENND3, SMAD7, PLCG1, ACIN1, PTPRA, SNRPB2, CDKN2D, ZC3H12A, ASB6, EYA3, SHMT2, ICMT, CD37, RIN3, ALAD, TRIM11, COX7A2L, ERF, LCMT1, TXNIP, PPME1, CRACR2A, SUB1, UNC45A, RPS21, CDC123, PPP1R18, CCR7, RPL18, C15orf61, BID, MYH9, AGBL5, GLYCTK, LYRM2, STAT3, PTGES2, DHX36, HPS1, CITED2
Column: media-8.xlsx-SupplementaryTable7-Regulons_To-gene

Genes (139): HSP90AB1, SSBP4, SOCS1, LAG3, MZT2A, PPP1R35, COTL1, SFPQ, NKG7, LYST, CMC1, UBE2S, COPRS, NICOL1, PNRC1, SLBP, AIF1, GZMK, CAPNS1, RALBP1, SUZ12, UBALD2, PPIF, CMTM3, GLRX5, NFKBIA, GBP5, PTP4A2, CST7, C12orf57, PABPN1, SET, MAP1LC3B, GADD45B, GNB2, ABHD17A, HSPE1, CHCHD10, JUN, HLA-DQA1, RPL23, NDUFAF8, XCL2, HLA-DMA, NENF, HLA-DRB5, CTDNEP1, FKBP11, KHDRBS1, RRP36, MT2A, AOAH, TYMS, RANBP1, BCL7C, HSP90AA1, RPL21, RNF187, TOMM40, FOS, H2AZ2, MZT2B, YPEL3, UBE2M, EFHD2, TMEM160, HNRNPL, GLS, KLRD1, HEBP2, FCGR3A, TXNL4A, H2AX, IFT25, RPS4X, TIGIT, ATP5F1D, HNRNPA1, HLA-DQB1, RGS1, PLAAT4, PPP1R14B, ODC1, GNAS, RCN2, EBPL, ATP5IF1, NUDT8, HLA-DPA1, YWHAH, RPL22L1, CD74, POP4, HLA-DRB1, HLA-DRA, PLEK, STUB1, BATF3, LTA, IFITM3, MMP24OS, TAF10, JUND, HNRNPD, RAC1, CCL4, CD81, CCL3, MLEC, HNRNPAB, ALYREF, H1-10, GNAI2, RPL12, ATP5MC1, CYBA, GPX4, GNLY, STK17A, GZMH, GPR174, CLTB, HLA-DPB1, YBX1, SRM, GZMB, BAX, HSPD1, ARF6, CCL5, BTG1, KLRG1, KRT10, CISD3, C1QBP, PDXK, SRSF9, MAP2K2, ZYX
Column: media-10.xlsx-SupplementaryTable9-Precursor-S-gene

Genes (327): MT-CO3, SIK3, PPP6R2, RUNX3, RELB, HMOX1, CIRSR, CHD1, CDC42SE2, TOX, SAT1, HLA-DRB1, UBC, RSRC2, HLA-DMA, ARID4B, ANP32B, UQCRB, HIF1A, SFPQ, AK3, DPP8, HLA-DRA, EIF3D, WIPF1, RAD23B, AKIRIN2, CLEC2B, RBM38, HIGD2A, SNX9, HELZ, PNISR, FMNL1, MYL6B, RBBP6, HMGA1, TNFAIP3, HAUS3, HNRNPUL1, BTG3, AAK1, F2R, CD38, CCNL1, TENT5C, PIK3R1, SARAF, REL, PRDX6, CHST11, BUD31, LRRC8C, BTF3, YARS1, DYNLT1, PDZD8, EIF1B, EEF2, UBXN1, PABPN1, KRR1, P2RY8, PER1, DNAJB1, EIF3G, CREBRF, ARID5A, ELOVL5, USP3, B3GNT2, EIF3L, IDH2, OCIAD2, ARHGDIB, SYF2, PTRHD1, DUSP4, MTDH, FXR1, GPSM3, CD69, EIF4H, CBLB, WHAMM, GALNT2, SLC37A3, H3-3A, CNOT1, RHOH, WTAP, TERF2IP, JUNB, MXD4, RSL24D1, ELL2, SUB1, MYO9B, DDIT4, HNRNPLL, DNAJB6, SYNJ2, CUL3, ITGAE, RNF19A, SLC25A5, ZNF292, H1-4, ATP5F1B, NPM1, COQ10B, SDCBP, SSH2, RPSA, GDE1, DENND1C, ARPC5L, OXA1L, SLC25A6, PTPRJ, CSRNP1, MAP2K2, BBLN, CEMIP2, RGS10, HMGN2, FYN, GNAI2, IER5, ZFP36, ENC1, BAZ2A, PRKCH, SQSTM1, CHI3L2, MGAT4A, VIM, H2AJ, HMGB1, FBXO7, MMADHC, WHRN, STK17A, EIF4G2, BACH1, TRPC4AP, NUDT21, ZNF580, CXCR4, FABP5, POLR1D, TSC22D3, GTF2B, FKBP11, HNRNPA1, FAM177A1, ATG2A, UQCRFS1, CNN2, NFKB1, RIOK3, MAPKAPK2, FLNB, ARHGEF1, HNRNPL, IL6ST, SLC2A3, EPC1, H3-3B, COTL1, RALY, PHB2, SF3A1, MAP3K8, CTLA4, ELF1, PCGF5, NAP1L1, RACK1, H1-10, KDM2A, IGBP1, PPIF, SCAND1, JMJD6, SYAP1, PFKFB3, GNAS, VPS37B, MPZL3, BCL3, N4BP1, RB1CC1, ZFP36L2, RPLP0, ACTG1, ANKRD11, LEPROTL1, TOMM20, CCL5, ZYX, BCL2L11, H2AC25, DUSP1, SLC25A3, CHD2, FBXO33, IRAG2, EP300, TBC1D1, MRPL10, HLA-DQB1, DUSP5, ATP5MC2, RBM3, PTTG1, ATF4, BHLHE40, PIM3, PSMD7, PDE4D, PSMB1, PELI1, DUSP2, ATXN1, CSNK1G3, BNIP3L, TIPARP, BRI3, RSF1, PFDN4, CD74, CACYBP, TNKS2, NELL2, NR4A2, BNIP1, MPG, PABPC1, ISCU, YPEL5, EIF1, CSNK1D, OSER1, NDUFB9, RFTN1, MT-ATP8, HLA-DPB1, RBM39, EIF3F, KMT2E, SRGN, PMAIP1, SLC25A25, FTH1, LYST, TANK, HMGB2, ITM2A, MAPK1IP1L, CDK17, MEX3C, GET4, HERPUD1, CSDE1, GYPC, PRDM1, CASP8, KBTBD2, KCMF1, COPS2, EIF3H, FHIP2A, DUSP10, CRTC3, SFXN1, PCIF1, ARF1, KRT10, NFKBIA, RHOG, SAMSN1, H1-2, NINJ1, COG3, RICTOR, SP3, SH2D1A, TCAF2, CCNH, TSPYL2, UBE2D3, RNF145, GAPDH, MT1F, PPP1CC, RGS1, TMED3, ZC3H12A, ZNF326, RHBDD2, NLRP1, GNA13, CALM3, ODC1, COX4I1, HLA-DPA1, LIMD2, DDX6, ZBTB1, SMAP2, PIK3IP1, MT1E, SIRPG, ZCRB1, MYH9, ATP5F1A, ZNF267, BRWD1, RNF125, TLE5, CLDND1, TKT, UBE2J1, HLA-DRB5, HNRNPH3, CCDC59
Column: media-11.xlsx-SupTable10_EM-Ex_vs_EM_DEG_SC-Unnamed_0

Paper: PMC11952315
